Gene lists read by software from the paper's tables and supplementary files (Rummagene). Names were converted to human gene symbols, whatever the organism studied; row order is not kept.

Genes (201): PATJ, CEMIP2, FANCM, TSPOAP1, KNTC1, COL11A1, GSAP, PAPSS1, SOX17, RIOX1, NGDN, GAL3ST4, CHRM2, WWP1, COL5A2, PITPNC1, CLPTM1L, WDR3, HEXB, NPEPL1, POR, RNF8, CCDC124, TMEFF1, POU4F2, WRNIP1, SYNPO, CNDP1, CUL3, TPM1, DDX20, VEPH1, EHHADH, PTPRE, FAR1, MYO7B, NCBP1, FFAR4, CTNNA2, UBA6, RASAL2, GTF3C3, GPR4, OR2B11, VPS13C, PAOX, ZZEF1, DDX4, PIK3CA, ZNF598, HDGFL2, ENAH, AP3M2, SSTR4, RYR1, IL13RA1, PLOD3, RCN1, PLEKHO1, DBR1, PUF60, SLC39A6, GPR52, PAK1, CEP350, CRY2, UBR4, COL2A1, AASS, SLC25A45, SIKE1, TAAR5, MYEF2, GLI3, PROSER1, NEDD4L, GBA2, GBGT1, MYO5B, ATP10A, MUC16, MATR3, TMEM54, FYB1, TPO, PAPOLB, MET, NR1H4, NUP205, USP32, CAMLG, ALDH2, PTCH2, GRM4, GRK1, FAM13C, SPNS3, MSTN, MYO1H, TNIK, HSPBP1, KCNK5, PCDH15, MYT1L, CFHR5, IGF1R, LMO1, GIT2, DNAJC3, USP13, SMURF2, FTO, CDH8, SLC3A2, FMN1, ANGPTL2, ANLN, SH3PXD2A, JAKMIP1, ARID1A, PTPRB, CSMD1, BMP2, KIF1A, ADGRF3, OVOL1, NBPF1, P4HA1, PCSK6, NF2, ZNF281, TM9SF3, BMP6, KCNQ5, FBXL20, MIP, ATP7B, DNMT3A, NBEAL1, IMMT, ZNF214, PPDPF, MEIS1, NSL1, PPFIA4, MYO6, ALG2, FRA10AC1, VIPR1, TAF1L, HIPK2, KRT10, PANX3, FBXL16, KCNH5, OTOP3, CYLD, CASKIN1, CLIP4, LRP1, PTPRM, EIF4ENIF1, XPO5, ATXN1, ACBD5, DAW1, CDC37, LAMB3, ERP27, ASTN1, VPS18, RTN4, HIF1A, ATM, RABEP1, CERT1, GTF2F2, SLC4A9, ACVR1C, MRTFA, MYOCD, LRP1B, HNRNPF, SCARB1, SETDB1, ARID2, PHF1, VANGL1, RNF139, SRCAP, RPS6KA3, RAB11FIP5, CEP97, ZFAT, CARMIL1, PLCZ1, DHPS, CIMAP2, INPP5J, SMC4, TRIM25
Column: NIHMS377160-supplement-Suppl__Data_2.xlsx-Suppl_Data_2-Supplementary_Data_2_List_of_unvalidated_mutations_found_in_exome_sequencing_with_predictions_based_on_validation_analysis
Caption: mutations, 78 were confirmed (see methods) with an accuracy >95% (Supplementary Table 6 and **Supplementary Data 2**)

Genes (1692): FGF2, TIMM17B, MREG, FBLN5, FZD5, SLC29A4, MCUB, ESF1, TRO, ARHGAP42, SPIN3, LPCAT3, LSG1, IL17RD, ARL4C, SCRN1, CYP39A1, CYC1, GLMP, STK26, LSM7, UBALD2, SEMA5B, UBL5, COA1, RRP1B, GJB3, ARHGEF28, SLC44A1, USP47, MTHFD2L, NDUFAF4, VRK3, TTC28, NHSL2, GIPC2, ISOC2, TUBB2B, WFS1, UST, OGFOD2, APBB3, SPTLC2, CABP1, RAB27B, PDK2, HAUS6, IGFBP2, LAYN, GTF3C6, OSMR, LTAP1, LIMA1, ZNF706, JDP2, GAK, NELFA, ENY2, RERE, EME1, RACK1, CCDC181, A1BG, VANGL2, FBXO21, INHBE, ADSS2, SCN2A, ZNF268, COX20, SH3YL1, ATP8B1, BDNF, COL12A1, FLVCR1, SPTBN2, POU2AF3, TFPT, FIGN, RERG, CDKN1C, DENND1B, PPP1R3E, CSPP1, OSBPL6, FXR1, CDON, HOXA7, DTX3, SLC25A15, DHX36, MAP3K7CL, CES2, FAM114A1, NALF2, RPL22L1, PHF19, DUSP7, LOXL1, QRFPR, PALS1, YWHAQ, FERMT2, PARVA, SLC71A2, EPHX2, SHARPIN, LIN52, YES1, PATJ, ZDHHC3, WDR48, DMGDH, KLHDC4, SEMA3A, RHBDF1, LEAP2, POP1, SELENOO, RNF168, B3GNT2, SERBP1, SMPDL3A, MTA3, MIMS1, HAVCR1, ARFGEF1, BAIAP2L2, RFX7, C8orf76, COX6C, FAM120B, CDK5RAP2, ZDBF2, GLA, LRP8, HOXC10, GYG1, EIF2AK4, FXYD5, TFEC, SPRYD7, NAPSA, LRRK2, IFI27L2, WBP2NL, CX3CL1, BORCS7, CCNA2, THRA, LYRM7, TNFRSF4, PARK7, BCL7A, FOXP1, TRIM45, APBB1, FANCD2, GAB1, CHST10, NAB1, GPSM2, CHDH, TTC38, AAGAB, PTPN4, SSU72, DGAT2, ACAT1, SUMO2, SIM1, HOXD11, MEF2A, PYCARD, CFAP69, LPP, ATP6V1C1, PGR, GAL, ZEB1, TGFBR1, RMDN2, FOLR1, NACA, HPN, GDE1, NR2C1, PCSK6, EPRS1, ZNF879, RFX2, TENM1, SYNC, ACMSD, TOR1AIP2, ADTRP, ZZZ3, PSRC1, PAX8, POLR3GL, IRF6, GNB5, AVPI1, MTAP, FGFR3, NPTX2, ZFR, RIMS3, MTRR, FBXL20, ETV5, SACK1H, TMCO4, SFXN1, PABPN1, FAM13A, TMA7, NCKAP5, SMAD3, INPP5A, CNNM2, UBXN7, FNDC4, BRWD1, FKBP14, PRKCA, RITA1, BAZ2B, MGME1, NPR2, TLN2, MELTF, RMND5B, NRSN2, WDR17, ILF3, QTMAN, B4GALT2, TTC8, PIGM, HIGD1A, TPBG, CAPN15, FKBP7, SHROOM4, AR, MNX1, MARCHF9, LCA5, PRKCE, ZNF18, SLC15A4, KLF12, SMURF2, MED21, CSAD, CASC3, CAVIN1, SEMA5A, TOLLIP, GNGT1, SSNA1, CA9, UQCC1, ST7L, PRR5, S100A11, UBASH3B, SCIN, UBXN10, ATF7IP2, OXLD1, SLC45A3, SUPV3L1, LMO4, CLDN2, ABCB4, NSMCE2, PFDN2, SLC35C1, CEP44, APCDD1L, NAT8, SCAMP3, AHNAK, SH3GLB2, FBLN7, PDLIM5, TMEM135, RBM24, TCEAL3, WWC1, LACTB2, SPATS2, PTPN13, METTL8, PUS3, ERC1, CHST13, ZNF883, CPLX1, SMARCD2, STIL, LIG3, RNASEH1, SGIP1, TMEM220, COQ3, ODF2L, LRAT, RASA2, SNX21, ADGRF4, ERAL1, PSD3, SF3B3, HS2ST1, TM7SF2, GXYLT1, STMN3, FAM76A, GLYAT, PTBP3, CDH16, RPS6KA2, KIF5C, OLFM1, COL16A1, POGLUT2, LIMK1, RNF145, CDK6, ZNF319, TXNDC17, PCDHB7, DYRK1B, HS3ST3A1, TRIP12, MAPK13, GEMIN8, ST7, SMARCC1, MRPS30, PPIG, SEMA3C, MCOLN2, TMEM25, TBCB, DKK3, IFT25, GHDC, JRK, TPRA1, UBE3C, PDE4DIP, NPRL2, ELFN2, GSK3B, ZFP41, PALB2, CALCR, SGCD, ORMDL1, PDE7A, DENND2A, LRRC23, SCG5, SREBF1, TP73, DNMBP, COP1, RIPK2, SAMD13, MAP3K13, TSPAN8, ALDH2, MED8, HLTF, NUFIP1, TSEN34, MYO9A, DCTD, SESTD1, MED1, STC2, NBEA, FEZ2, TPR, ABCC2, GFRA2, MRPL9, OSGIN2, EPB41L4B, NMT2, RAP2B, COBLL1, NEB, ALKBH6, TCF3, BTBD7, PRKG1, TNFRSF21, ARHGAP24, LRRFIP2, SENP5, THBS1, RNF157, SRSF4, NMT1, PPP1R13L, DNAH11, HPS1, SCNN1A, ZC2HC1C, TSLIG3A, CD59, ERICH5, ZNF789, NGEF, KCNS3, ACLY, KCTD6, CDV3, RAB11FIP3, MEIS1, EIF2AK2, SIRPA, RAD18, SNX29, CBX1, TMEM160, INAVA, GMPR2, KCNJ3, LSM4, PIGL, PAEP, TM9SF1, TPST1, PPP1R2, PTX3, SLC25A6, TPM4, YBX3, SPAST, CLRN3, ZNF704, KLF4, ALKAL2, HEY2, MAF1, ECPAS, LPIN1, PPP1R16A, ZNF284, ABHD12, PREP, CERK, C4orf46, HAPSTR1, ASRGL1, MRAP2, CRYL1, UBXN2A, CSTF3, RNF14, CEP70, EPS8L3, MAD2L1, PARD3, OXR1, RPS20, IMPA1, VPS35L, CTTN, TM7SF3, HSF4, SNX5, USP21, DENND6B, CBR3, MLEC, FBXO11, VAMP3, ARPC5L, TEFM, SLC25A33, SREK1IP1, SLC6A6, PLEKHA2, TRIM55, SPPL3, MYLK, SLC4A3, CDCA7L, AKAP11, FSCN1, NUP62CL, BTF3, LRIG1, PLEKHA5, EHD4, HECTD4, NRIP1, MEAF6, NUDT7, CES3, PINK1, LRRC34, LRCH2, CDC42, THRB, PHF14, GPR176, BCAP29, MEOX2, FMO1, RNF216, TMEM50A, HDAC9, GSTM3, SLCO3A1, TGFB2, DCUN1D1, UBP1, KRABD3, EFCAB3, DDRGK1, ACSM3, ANKHD1, RAB8B, TUBB2A, MOGAT3, MOB3B, GRINA, IL11, DUSP10, STAM, COL4A4, GNG7, FZD8, PCNX2, HELB, RECK, GALK1, ARSL, CCDC9B, CRYBG1, PDZRN3, DPYSL2, RORC, NKX2-5, SLC25A42, SETD3, PSMD2, KBTBD11, CSNK1E, SERTAD4, ELP5, VIRMA, PLA2R1, ATP6V0A1, CCDC149, SHROOM3, HIPK2, MIB1, CGN, ZNF641, PEX5, ARHGAP26, LTBP1, N4BP2L1, EPHA7, RASSF9, VCPIP1, MAN2B2, ALG10B, BTN2A1, DCAF7, CYP2C9, PIAS2, UNC119B, ALPL, AKT3, ACO2, HCFC2, OSBPL7, CREB3L2, CERS2, IMPDH1, DHX37, RFX5, NDC80, EVA1B, PTGER3, MICALL1, MTRF1L, ANAPC11, GLIS2, BMAL2, OGT, COX10, TFAP2A, TRPV4, CD47, SGSM1, ADCY9, MAP7, ABCC3, ZFHX3, MOSPD1, CDH6, C12orf60, GCAT, ARHGEF40, CIDEB, DNAJC22, ANKMY1, EGR1, ZSWIM5, LRRC28, TRIM66, FBXO41, TRIB3, CAMTA2, RAB2B, LRFN3, PRKAR1B, LPGAT1, SP1, RSRC1, WDR53, BARX1, PAPPA, TMEM184B, PTP4A3, MIEF1, PAK2, GALNT5, DIS3L2, RBMS3, NIT2, GORAB, FREM2, ACSL4, XIAP, POU6F1, PHYHIPL, SMARCD3, HSPB2, BLVRB, PHYHD1, MID1, ADAM17, DDC, LIN7A, PXMP2, TSPAN9, DLG2, MPI, HOXC6, TEAD1, POLR1D, USP48, GTPBP6, GCNT1, DECR1, HSPA5, COMMD9, TYSND1, HOXA1, PGAM2, TCTN1, CCDC198, C12orf57, ANKRD46, R3HDM1, SEC24D, CLUH, KIF21A, NT5C3A, THAP4, MYEF2, FBXL13, CCDC146, SLC37A4, ARHGAP32, PALM3, PRR13, MAD2L2, TMEM63A, PDZD2, INPP5F, SMYD4, AK7, EIF5B, CTDSP2, ZNF548, CCL28, ARHGEF7, RDH5, DDX28, SLC4A7, SYS1, KIF15, RBMS2, EMX1, MTERF3, OCIAD1, PCED1A, TTC39C, COMMD1, TARS2, PSME3IP1, BACE1, BMP4, AIG1, CPS1, DYNC1I1, ZNF280A, TBC1D9B, TCP11L1, KCMF1, TENT2, MOK, AKR1B1, GLRX, HNF4G, STS, PDK1, ATAD2, THEM6, SLC14A1, RTN3, MRPL47, CCDC8, PPP1R3C, FTSJ1, CRY2, HTRA1, PEBP1, PUM2, MTREX, DIP2C, EPOR, ZNRF3, TMEM248, OPA1, ZNF671, CDC14B, MRPS27, SLC5A3, DGUOK, PKP4, KPNA2, HOGA1, PCCB, CYB5D1, ITGB1, CD44, MAPKAP1, GLT8D2, TP53BP2, EMP1, SNAP25, ATP11B, DEXI, TMEM68, ACADVL, NUP88, MOV10, NUDT19, CLEC2B, GPR63, ANKRD13A, TMEM33, RBP5, MTERF2, RECQL, MAP2K4, CPSF3, POLR2D, RHOBTB1, CTNNAL1, HDHD5, PPIF, ACAP2, SLC3A1, VPS13D, STK39, SLC5A1, HLF, PCBP2, XPO1, H2AZ1, SETD9, STT3B, ARID2, MED26, RCAN3, HSPA9, NCBP2, KPNA4, HNRNPLL, ABLIM3, CRY1, GSKIP, SPAG9, SH3KBP1, AJUBA, UTP15, APLF, KLHDC7A, MAGI1, TIMM50, ZMAT3, PRTG, WIPF3, ZSCAN2, UNC119, LOC124900286, TMEM117, LEPROTL1, CXCL14, SLC2A10, PHF6, PCDHB2, CUBN, GART, NUDC, RHOBTB3, CREBBP, LMBRD1, HNRNPL, ACRBP, U2SURP, YTHDF3, CDKN2D, ZNF473, RCN2, ZNF639, SOX18, CLCN5, TRAP1, ATR, ZNF521, NIPA1, ATG7, MAPK14, SCD, SSX2IP, PLK4, TRHDE, EPB41L4A, GABRB3, AMOTL2, BRWD3, PARP4, IFT38, SRGAP1, TMEM109, ECT2, CEP76, SLC30A6, MTERF4, MSANTD2, CHTOP, B3GALT6, TFPI2, HILPDA, NIBAN1, VCF1, AFF4, CASP3, SNRPD1, PLEKHA1, QPCT, HABP4, CSPG5, OTUD3, CDC42EP2, NBN, SELENOM, BHMT2, SLC22A11, AQP4, TXLNG, LRRC14, KGD4, SLC16A1, BAG3, ELP4, RGS3, MYO10, NPR3, ARHGEF18, SNRNP48, FAHD2A, TMEM216, GRM8, RUBCN, FAM234B, SLC6A13, GLIS1, GIT2, ARHGAP4, MCCC2, LRRC8D, RAC1, RUNDC3B, LRP2, ACVR2A, CELF4, LRP6, SUCO, CCT5, PAQR7, GFM2, KYAT3, INSIG1, HSF2BP, DSEL, RPL28, CCT6B, ACTR3, SLC38A10, STEAP2, AK1, TRIM33, F10, EXT2, ADAM22, GSTO2, DYRK3, CANX, ANG, SMIM26, ESRRG, ROR1, SLC25A23, SPATA20, FBXO45, COL23A1, GOLIM4, SEMA4G, ZNF281, DHX33, SPATS2L, PACC1, NSUN4, ZCRB1, HSD3B7, TBC1D20, TAX1BP3, MSRB3, DPYS, FBXO34, VPS28, SNAP47, HOXD1, RCAN1, DGKQ, WDR41, RPP14, SLC39A5, DNAJC10, BCL2L12, CNPY4, MAP1B, MTIF2, NUP210, NREP, ARL1, HNF1A, HOXD8, HOXA5, GBA2, NLN, TMEM170A, KDM6B, NDUFAF5, TP53RK, TMCO6, DNAL1, HOXB9, USP34, NIM1K, SLC7A9, HSF1, MED24, MAPK1, ZNF114, ERG28, GPR39, TCEAL4, SLC22A5, TCEA2, NOL3, CACNB3, NPHP1, PARD3B, PHC1, FYTTD1, UBXN1, MYO1B, DRAM1, TCTA, EIF2S2, MAP3K20, B3GNT7, CDK14, DPH3, DZIP1, WIPI1, EFHB, RALA, NIPAL3, NR1H3, CHST9, HIVEP3, EXT1, FUT8, ATL3, PITX1, PITX2, CRIM1, SRSF12, PCDH10, TJP1, COL8A1, ELOC, UHMK1, GMPS, RNF182, C1orf116, COPS6, EFL1, TNFSF12, B4GALT5, MFAP2, HGSNAT, CDK9, DHX29, CUL2, EIF4B, PPP3CB, MATCAP1, PSMD6, SLC41A3, ALG5, ING2, SLC17A4, KLHL29, ORC2, TSEN15, H2BC5, FASTKD4, HDAC5, CYFIP2, RAP1GAP2, C1orf53, GNL3, CHST2, LETMD1, MRGPRF, SS18L2, AXL, FASTKD2, PLA2G12B, CAMTA1, RAB27A, PBX1, MRPS35, GNA12, ABHD3, SLC9A6, ABCC10, IFT43, NHS, LGALS2, TCEA3, DOK1, ZNF273, TCIRG1, GOT1, NABP1, MECOM, LRRC49, PKIA, GUF1, FUOM, MBTPS2, LIPC, MTDH, CA5B, VPS53, ITPA, ZMIZ1, MPHOSPH9, USP6NL, TBCA, SLC48A1, AS3MT, USE1, CHODL, TFPI, FAAP24, PROCR, GNAS, PLSCR4, MARK1, ACOT4, SLC22A4, SLC35E3, ZNF195, HBS1L, KHK, FXYD2, FAM53C, BDH1, ZFC3H1, VEPH1, KCNQ4, PLAGL1, NUPR1, KDM4C, NIPAL2, RNF2, GTPBP4, KLF8, TRIM65, SLC6A8, STK17A, CMTM6, SIK3, TTL, TEX9, NAAA, CCDC28B, TBK1, SDC2, BKGD, TOP1MT, CITED4, CAPZB, CTNNA1, ULBP2, PLEKHG4B, METRNL, TSLIG2, FAT4, COQ2, TRIM11, IFT57, WFIKKN1, DST, SHMT1, DGAT1, RBM17, COPG2, SLC35B4, MIA2, ZFYVE27, DISP1, TWSG1, FIRRM, KANSL1L, SYTL1, C1orf122, EIF4G3, GAMT, SPAG4, PRKD3, SYNPO, SEC13, CPXM2, CALHM5, OAZ1, SPATA6, ZNF92, KIAA1671, SNORC, STK11IP, UBE2K, CLIC6, TINAG, NHERF2, SAMD5, RGN, NMD3, CTDSPL, PPP2R2C, RAD17, RARA, B3GNT5, LRRC75A, CCBE1, CCDC148, CDKL2, CDKL1, STYK1, CLDN11, RNF175, MYO5C, ZNF446, BBS9, UGT1A6, TMTC3, ATP5MK, ZNF785, CYB5A, RMDN1, COL7A1, KCNK3, PFKFB4, ZNF334, ARL3, ARL9, ZBED2, WWC2, PIGH, ZC3H3, SEC14L2, AVL9, PSMA5, PLXNA1, PLAC8, PDE8A, PRICKLE2, SHROOM1, RAP1GDS1, KIFC3, COMMD2, SOCS5, SRPK2, COQ5, IDE, SAMD9, C19orf12, ISY1, ATP6V0B, USP30, NEK3, ITIH4, EPB41L1, CLN3, RNFT2, NIT1, SLC25A12, FDFT1, SLC17A3, CCDC88A, CSRP1, FGFR4, PDLIM3, PLAUR, FAM131A, MLX, SLCO4A1, BLOC1S5, TENM4, CNIH4, CAMK2N1, ZNF780A, FITM2, LSM8, PXDN, PTPN14, NCOA2, BNIP3L, HERC4, ARHGAP5, FRMD6, TMPRSS3, NRXN2, PTPN2, ABCC6, SKIL, SEL1L3, TBXA2R, BPNT2, UBTD2, BCAR3, NOX4, MSRA, LGALS8, MRS2, SUPT4H1, GTF2E1, PTPRM, ALDH16A1, HOXA3, MON2, PPHLN1, GLS, TMEM259, DCTN4, PLA2G1B, HAUS3, MTPN, WIPI2, SLC38A5, ADSS1, PALLD, PDIA3, EFEMP2, ALDH4A1, DNTTIP1, MPND, IFT81, MCRIP2, MAP4K3, UQCC5, PAQR5, LOXL4, PRKCI, SLC2A9, SDK2, ZZEF1, TMEM67, ZNF395, DTWD2, LRRC36, EDA, COPS5, CABLES1, FAM32A, RBFOX2, CATSPER3, ST8SIA2, ACAT2, CES4A, ARHGEF10, NSD2, TMEM87B, SLC9A1, CSNK2A1, S100A6, CEP295, CMTM7, GLB1, LPCAT4, UBE2Q2, CASZ1, FSTL1, SLC25A48, CCDC102A, CALM2, PARP3, FLRT3, COMMD7, IPO9, PHKA2, CDR2L, ALDH1A1, KIAA1217, SLC47A1, PRPF40A, MRPS22, BHMT, SLC16A3, ASCC3, TRIM14, RIOX2, GOLGA8A, ALDH3A2, CA11, XPO6, MTHFS, TRIM9, GNG4, FNBP1, CCSAP, HIP1R, RIDA, PCSK1N, STXBP5, PRAP1, EXOC3L4, MASTL, MSRB1, SORBS1, RIBC1, ARPC2, BBOX1, SAMD15, FAM229B, KHDRBS3, CASP8, SLFN5, SEPTIN5, TRMT10C, ESD, ITGA6, VEGFC, TOR3A, GMDS, BACH2, STK32C, SMC4, CSNK2A2, MAST4, R3HCC1, ZNF365, HSD17B14, NEDD4L, ING4, TFR2, ATP1B3, CNST, CRYBG3, SLC2A11, MINDY2, EIF4A2, SNRPG, ADCY1, LACC1, ZMYND19, KDM4B, ORC6, PFDN5, MATCAP2, ACADL, BMP2, MTIF3, NBPF1, MLXIPL, SUGCT, CLTRN, WASHC3, PLPBP, GRTP1, PPM1L, TRIO, KCNJ15, DNM1L, LAMA3, DFFA, GPR35, ZBTB20, MCC, IRF7, SWI5, SLFN11, NR2F2, ROCK2, MRM3, PPIH, FSIP1, BOD1, PRODH2, TSNARE1, ZMYM6, PBLD, IGF2BP2, TNS1, ZFAND2A, PNCK, PTCD3, RBM33, RAB3B, PRCP, AMIGO2, GLB1L, DELE1, AZGP1, RBCK1, ANK3, XDH, CTNNBIP1, CXXC5, ABHD15, TMT1A, ALDH1L2, TRAF3IP2, EXOSC7, TMEM91, TBL1X, FZD2, CALM1, RAD23B, SLC13A1, MRAS, CABYR, PSMC3IP, SLC8A1, EBAG9, HGF, MB21D2, PSAT1, NR1H4, GGTLC1, PCBD2, GLDC, LRRIQ3, MICAL2, RALYL, COBL, ADIRF, TREM1, AMN, BNIP3, MDM4, SKAP2, TLR3, ABI3BP, PBX3, NTM, ADAMTS5, C1GALT1, TMBIM6, KDM3A, AZIN2, WDR12, EPHA2, NRBF2, SRP72, PMAIP1, FLVCR2, ASTN2, P3H1, TTC23, MYEOV, TCN2, PELO, LDLRAP1, KIF16B, RARB, SIK2, NICOL1, LYG1, ELAC2, PLPPR5, GLYATL1, ADCY5, OPLAH, ASB8, TBP, RPH3AL, NLGN4X, SLC10A2, MDH2, ZCCHC17, HOXD3, FGF1, FOXP2, RBIS, ASPA, NDUFS1, TMLHE, CTSC, STK33, CGRRF1, SALL1, NAPG, SCGB1D2, MET, GALNT7, LAMB1, CYP27A1, SLC39A3, CYB5R3, RGS14, SHANK2, ZNF823, SLC25A27, KCTD5, ARF4, SLC25A37, TPT1, SLC5A9, FTSJ3, PSTK, PLEKHH1, ADAP1, BBOF1, MALRD1, NR3C2, ORC5, PEX11A, CLIC4, MAOB, MRTO4, SEPTIN11, DPP4, CDK19, CHML, ACE2, MSH6, CDHR5, BNC2, COQ6, ZFP28, PSMD13, MLLT11, PRKD1, WDR3, ARMCX5, MYCBP, UGT2A3, SLC5A10, SMIM24, SPECC1, TMSB10, AP3B2, JPT1, FRA10AC1, COL4A3, TGS1, CDK12, PSME4, SPHK2, TSPAN2, ARX, ELOB, GSTP1, GLRX5, AP1M2, NEGR1, PTPN21, OTULIN, OLA1, DAB2, HAAO, ADD1, SLC5A12, SEMA4F, MAPT, FASTKD5, SLC27A2, GFPT1, FABP7, CEP63, BACH1, APBA2, TSPO, COCH, RC3H2, MFN1, TOMM70, PIN4, BICDL1, DLG3, EEF1AKMT1, VTI1B, SASS6, ELOVL6, PABPC4, STK32B, TOPBP1, C5orf46, ASXL3, CMBL, TENT4B, SLC35H1, BDKRB1, PIK3CA, PLEK2, ZDHHC2, ACTL6A, DDX23, ARHGEF12, ATG2B, TMT1B, ZNF662, REPS2, ELOVL1, OAT, GNG11, ALDH18A1, KCTD3, HEATR6, NRG1, TUBB4A, TBC1D8B, RGS20, RASGRF1, STAT5B, CENPL, RASGEF1A, ACADS, SCARB1, ZNF597, SLCO4C1, UPB1, LGALS4, CIB4, ARMC1, HNMT, SYT13, HP1BP3, ZNF33B
Column: NIHMS377160-supplement-Suppl__Data_4.xlsx-Suppl_Data_4-Unnamed_87
Caption: by comparison to those that were wild type (for both BAP1 and PBRM1) (q<0.05) (**Supplementary Data 4**)

Genes (15): C1orf167, ZSCAN32, STK24, VHL, TREH, STK40, HS6ST3, CTNND1, TMEM151A, MIDEAS, DIAPH1, CRISPLD1, ADAMTSL1, GFPT2, UBE3B
Column: nihms377160.nxml--Gene
Caption: We found 6,571 somatically-acquired single-nucleotide mutations or indels including 59 in protein-coding regions (Supplementary **Table 1**)  Integrated analysis of a subset of somatic mutations and DNA copy-number alterations in the index subjectIlluminaC1orf167STK40VHLDIAPH1GFPT2CRISPLD1ADAMTSL1CTNND1TMEM151ATREHUBE3BHS6ST3STK24C14orf43ZNF434

Paper: PMC3788680
